Source: Rummagene, which extracts columns of genes from supplementary tables. Genes are given as human symbols even where the study used another organism, and not in the table's order.

Genes (20): UCP2, UCP3, SOD2, PPARG, FASN, MTOR, CD68, IL6, AKT1, RPL19, ADIPOQ, ATF2, SOD1, PPARGC1B, GSR, TNF, UCP1, CIDEA, CCL2, IRS2
Column: v1.xml-Table_1-Gene_ID

Paper: PMC7012762
